Paper: PMC12522076
Source: Rummagene, which extracts columns of genes from supplementary tables. Genes are given as human symbols even where the study used another organism, and not in the table's order.

Column: JON-34-639.nxml-TABLE_2-Vertebral_level
Genes (5): C3 C4A C5 C6 C7
